Paper: PMC10879170 (part 1 of 3)
Source: Rummagene, which extracts columns of genes from supplementary tables. Genes are given as human symbols even where the study used another organism, and not in the table's order.

Column: 41598_2024_Article_54724.nxml-Table_2-Gene_symbol
Genes (18): SACK1A, TREML2, SOX9, SLC1A6, HMGCS2, LGALS13, WFDC2, KCNK17, ANKRD65, CELSR1, ABCB1, USP2, CDH8, PTX3, TBX4, CRHBP, ST6GALNAC5, LYPD5

Column: 41598_2024_54724_MOESM2_ESM.xlsx-mitotic_cell_cycle_process-geneSymbol
Genes (851): BBS4, RPA3, FBXL12, CALM1, REEP4, DYNLL1, RAB35, PDGFRB, NCAPH2, IL1A, CLSPN, HAUS6, CDCA5, CENPC, PTTG2, CDK2, NSL1, XPC, PLRG1, LMNA, DYNLT1, HUS1B, ANKRD17, SGO2, PSMD10, RGCC, CDKN2D, MIIP, APPL1, MCM4, MTBP, CARM1, CDC14C, PRKAR2B, ADAM17, ROCK1, HSPA1A, KIF11, NCAPG2, CDK16, UBE2S, UBE2C, TGFA, ANKLE2, PRKDC, ORC4, SLF2, LPIN1, ANAPC15, CCNB2, CTC1, CUL9, TIPIN, USP16, MAP3K20, CDK10, CCND2, ARL3, FBXW5, BTC, BRSK2, CDC6, LCMT1, ORC1, DSN1, DCTN1, PIM2, RAD51C, AKAP8, ESRRB, PABIR1, PPP2R2A, PSMB10, HSPA2, SMARCD3, KDM8, PIDD1, AIF1, KLF11, DNA2, IQGAP3, PSMA4, EML3, UBE2E1, USP37, E2F1, ZFP36L2, TRIAP1, KHDRBS1, ANAPC4, BCCIP, HECW2, TMOD3, PPP2R1A, CHMP1B, ABRAXAS2, MAPRE1, PSME1, RDX, HTT, DDB1, PSMC6, RAD51B, AKT1, PSMD5, PSMB3, LSM11, RAD9B, UNC119, RFPL1, MYH10, ARF1, POLE4, MRNIP, SON, CEP152, TEX14, CACUL1, KIF4A, PAFAH1B1, FAM107A, SPRY2, ANXA1, POLA2, PSMA6, NOP53, NUF2, PKD1, NINL, NIPBL, PSMD2, ANAPC5, DRD3, NDEL1, KIF18A, RACGAP1, CDC20, RRS1, CUL2, ID2, PDGFB, KIF18B, PPP6C, REC8, ZWINT, CHTF8, WDR62, UBE2D1, MYC, SPDYA, DCTN6, PSMD3, CCDC8, PIAS1, CCNI, CDKN2C, CUL7, TRIM39, PRMT5, USP44, RAB11A, FHL1, TFDP3, CCSAP, CSNK1D, CDC42, CDC23, CCND3, RHOC, PHF8, KIF23, CKAP5, MYO16, RAN, CEP290, GMNN, PCBP4, HMGA2, TP53, RB1, ZW10, ANK3, CNTROB, ROCK2, MCM6, CEP70, CHMP3, KIF25, KNSTRN, REEP3, BRD4, MAP10, USP29, PRC1, FGF8, NME6, KANK2, CTDP1, NABP2, ANAPC10, WRAP73, CDK18, DYNC1LI1, TICRR, TTN, CAV2, KLF4, SEPTIN6, MAD1L1, TAOK1, PSMB4, NEK6, CEP78, CEP63, NAA50, CCNJ, HOXA13, PLK4, PKMYT1, BLM, CKS1B, GSPT1, CDCA8, USP17L2, CCP110, CHMP1A, FGF10, TNKS, TTC19, MAD2L1BP, L3MBTL1, NEK9, BANF1, LATS2, SFI1, BCL6, RAD9A, CUL5, PPP3CA, CKAP2, GJC2, CEP192, SMC2, NCAPH, PSMA2, MECP2, ZNF655, ORC5, NSFL1C, CHMP2A, CDC16, DDX3X, DNM2, MISP, RFWD3, PHLDA1, ANKRD53, MAP9, ERCC3, PPP1R10, PLK2, PLK5, PSMD12, DAPK3, ACTR1A, PSME2, MCM2, STK33, MACROH2A1, SENP2, CDK5RAP2, MKI67, GPR132, ARPP19, NAE1, AURKC, E2F6, DCLRE1B, CNOT12, PDXP, NUP62, TERT, POLE3, PSMA7, UBE2E2, INS, DBF4B, WNT10B, PRCC, ABCB1, ATF2, RTKN, ECT2, CENPF, ZFP36L1, GTSE1, RTEL1, APC, TENT4A, PSMC1, CDK1, KIF4B, PINX1, TOM1L1, CDT1, MCM8, TUBA1A, RPL24, ZMPSTE24, MDM4, STOX1, CNOT6L, CHMP2B, CDC27, DUSP1, RPA1, FBXO43, SEH1L, CDC25C, BMP4, GNAI1, PRMT1, RPS6, APPL2, MELK, SH2B1, SMC5, RHOB, PPP2CA, CSNK1E, TBCE, ZFYVE19, PSMB2, EPGN, E2F7, RCC1, MAD2L2, HMMR, FOXM1, HASPIN, CCNH, PRKCA, SETD2, PSMD9, SDCCAG8, PSMD4, CCNJL, MCM10, ITGB1, LZTS2, SPICE1, E2F4, SPAG5, NACC2, NPAT, EPS8, DYNC1I2, PLAGL1, SPDL1, POLE2, CEP164, PTTG1, STIL, PDS5B, ORC3, CASP2, DTL, PSMD7, CHMP4B, CAMK2A, SETMAR, RRM2, CEP250, TYMS, SNX9, CNOT3, CCND1, DRG1, GINS1, PSMC5, BCL2L1, EMD, SMPD3, MCM7, CHMP4A, MUS81, TUBA4A, CDKN2A, TUBB4B, PSMG2, FBXL8, ANAPC16, MEPCE, NDE1, HNRNPU, EDN3, CNOT4, RAD21, DYNC1H1, SPAST, LIG1, CENPA, CUL4A, ANAPC1, APEX1, MTA3, ZNF207, NES, DHFR, PPAT, KATNB1, PSRC1, SLFN11, KIF3B, PIN1, AURKB, PSMB6, VPS4A, CDC25B, EFHC2, TOM1L2, TTK, ACVR1, BECN1, PSMD13, CALM3, EFHC1, CNOT7, SSNA1, DCTN2, PSMF1, GOLGA2, TAOK2, ZPR1, TACC2, CHAMP1, UBD, CDC25A, CEP76, MAU2, NAA10, BCAT1, CEP85, SMC1B, NCAPG, PTEN, CLTC, ATRX, EME1, RAD17, RBX1, TRIM71, ORC2, WEE1, CNOT11, DMRT1, ZNF830, WEE2, CTDNEP1, PCM1, CENPH, CNOT8, CEP72, IGF2, PCNT, FBXO7, FSD1, EREG, FBXL3, FLNA, DCUN1D3, TPD52L1, SBDS, CDC26, PRMT2, BMP7, JADE1, APP, GJA1, ERCC2, MAD2L1, ZFYVE26, MCM3, INHBA, SIN3A, MIS12, SIRT7, RPS6KB1, CDKN3, MNAT1, HAUS1, CDK2AP2, E2F3, CCNB3, TPX2, BTRC, YWHAG, RPA2, PSMD6, CDK3, KIF2C, POLA1, DBF4, TACC1, FBXL7, MSH2, CNOT10, NSMCE2, NBN, PLK1, CCNG2, PPM1D, EIF4EBP1, PSMB8, HAUS8, DCTN3, VPS4B, CCNA1, CD28, PHB2, DSCC1, STAG1, FBXO5, LZTS1, CCL2, PPP1CB, ESPL1, CNOT6, PSME3, NDC80, PTPN6, RTF2, IGF1, PPME1, MUC1, EML1, CDC34, ORC6, AKAP9, LSM10, CENPK, ACVR1B, KLHL18, SMC4, CEP131, PHF13, PLK3, PHOX2B, PPP1R12B, SAPCD2, TUBB4A, RPTOR, SLF1, OBSL1, OFD1, SUN2, CEP126, SNX33, MAP4, SYF2, PHIP, SNX18, ZNF324, EIF4G1, MASTL, KIF2A, FBXL17, PIBF1, PPP1R12A, GEN1, FBXL15, NUDC, TAF10, KIF22, CEP41, CDK14, SIRT2, KIFC1, ARID3A, ANAPC7, PSMB11, GPSM2, NUSAP1, CDKN1A, PTPA, CNOT2, BCL2, SPRY1, SPC25, ATM, RPA4, CDKN2B, STAG2, PKD2, AJUBA, PSME4, PRKACA, BUB1, TFDP2, BACH1, CYP1A1, SKP1, RAD21L1, CTDSP2, NEK2, CLASP2, CDC14B, TUBB, HSP90AA1, BRCA1, PKIA, MYBL2, CHMP7, GADD45A, ABRAXAS1, NCAPD2, LATS1, PRIM1, SMC1A, CEP97, KIF20A, RBL1, TFDP1, DONSON, CRLF3, CTDSPL, AURKA, SKP2, IK, VRK1, PPP1R9B, VCP, CCNF, BRSK1, MCM5, ARHGEF10, RASA1, CDKN1B, TFAP4, TRIM36, PSMB9, PRKCB, CDK7, TOGARAM1, TM4SF5, INSR, CCNI2, CCNE2, RANBP1, INTS13, PSMC4, HAUS3, PSMC2, KCNA5, SFN, PDCD6IP, DLGAP5, CCNP, EGFR, EGF, PARP3, CIT, USP8, HSPA1B, PSMA1, IL1B, RPS27L, ENSA, PSMA8, ADAMTS1, BUB3, MAX, KIF14, CHEK1, LSM14A, NEUROG1, CHMP4C, PSMA3, TPRA1, CCNG1, TMEM14B, NABP1, CKS2, FOXO4, UBXN2B, CNOT9, SMC3, AVEN, GFI1B, CDC45, BAX, POGZ, KLHL22, CDC7, TAOK3, NEK11, CUL3, PBX1, RINT1, USP26, PSMB1, BRD7, TOPBP1, TACC3, MDC1, EML4, PSMB5, PRIM2, RIOK2, CRADD, GML, TOGARAM2, PSMD14, STAMBP, CEP135, GFI1, BRCA2, SGO1, CUL1, BOD1, INSC, HAUS2, CHMP5, PKHD1, HAUS4, AAAS, CPAP, STMN1, NASP, FANCD2, TRIP13, PSMD11, CCDC61, CCNB1, MZT1, GPNMB, HUS1, AKAP8L, CCDC57, INO80, FBXO31, RAE1, FOXN3, KIFC2, NCAPD3, NPM2, PSMA5, CDK5, TPR, KPNB1, FZR1, ODF2, CNOT1, SOX4, FBXL22, NEDD1, RAD51, GINS3, CEP57, PSMB7, LRP5, EME2, PML, HAUS5, FBXW11, CEP55, RHOA, TASOR, CDK4, EDN1, BUB1B, CCNY, EZH2, INCENP, PCID2, MITD1, DLG1, PPP2R2D, INTS3, CDK17, USH1C, RMDN1, RPL26, OPTN, FBXL6, CETN2, CDC73, CDK5RAP3, CHEK2, TAF2, ZWILCH, CEP43, HYAL1, USP47, ANAPC2, CDC14A, HAUS7, CNTRL, YWHAE, DIS3L2, DACT1, CENPE, AURKAIP1, BTG2, CLASP1, ZNF385A, KMT2E, CHMP6, ALMS1, KLHDC8B, CUL4B, CNEP1R1, PSMD8, RBL2, BORA, PCNA, CDK6, XRCC3, CDK15, MRE11, CCNA2, HINFP, CDK13, MCPH1, MDM2, ANAPC11, TUBG1, MCMDC2, EIF4E, KIF20B, KNTC1, PLCB1, RCC2, PSMC3, DCDC1, E2F8, CHFR, ANLN, CCNO, JTB, EP300, NUMA1, POLE, KCNH5, TUBG2, PSMD1, BID, SPHK1, CCNE1, PDS5A, SPTBN1

Column: 41598_2024_54724_MOESM2_ESM.xlsx-chromosome_segregation-geneSymbol
Genes (328): SGO1, AXIN2, ZWINT, NCAPG, PTTG2, MAD2L1BP, ESCO1, DIS3L2, KIF2C, TUBG2, SPC25, PLK1, LCMT1, MAD2L1, NCAPD3, HFM1, ESCO2, HASPIN, RECQL5, BUB3, MAJIN, SPATA22, KIF22, SPDL1, BANF2, SYCE1, TTL, SACK1D, CENPK, CIAO1, RMI1, PSMG2, SMC3, RIOK2, FBXW7, CDC27, CHMP4C, NDE1, MRE11, RAD21L1, AURKB, MAPK15, CENPQ, CEP85, BECN1, SLC25A5, ANAPC15, TOP3A, UVRAG, ARL8B, DSCC1, PRDM9, TRAPPC12, PMF1, INO80, ANAPC4, KIF18B, CCNB1IP1, CENPF, RAN, CENPN, PPP2R1A, CTNNB1, AKAP8L, CENPC, PLSCR1, MAD1L1, PDS5A, CENPH, SGO2, ACTR2, NAA60, WRAP73, FMN2, NCAPG2, KLHL22, ZCWPW1, NUF2, PINX1, BUB1B, M1AP, WAPL, TOP3B, FBXO5, FANCM, KNL1, NSL1, KPNB1, ANKRD31, DDX3X, TOP2B, SHOC1, BOD1, AURKC, BUB1, SMC4, PHF13, PHB2, ABRAXAS1, DYNC1LI1, RAB11A, REC8, MUS81, AKAP8, MACROH2A1, ZNF207, EML3, CENPE, DDX11, TERB1, UBE2B, NEK8, RNF212, NDEL1, RRS1, HJURP, NCAPD2, STAG3, CHMP2B, CDCA2, NR3C1, TACC3, TUBG1, NEK11, CHTF8, ACTR3, MEI4, TLK1, CIAO2A, UBE2I, TOP2A, RMI2, MAEL, CDC42, CHMP1B, ANAPC7, FEN1, KIF14, CDC6, KIF23, NUP62, APC, CDC16, MAD2L2, DYNC1H1, CHMP5, SMC6, CCNE1, SKA1, STAG2, MIS12, SFPQ, ABRAXAS2, BRIP1, CHMP2A, ZW10, MSH4, PRC1, PCID2, ERCC2, KATNB1, MMS19, GEN1, ARL8A, KLHDC8B, CENPX, ERCC4, VPS4B, LATS1, EME2, TTK, RMDN1, DUSP1, SIRT2, NTMT1, AGO4, STAG1, NUP37, CENPS, RPS3, ANAPC5, HORMAD2, SYCE2, ANKRD53, CHAMP1, CDC26, CORT, RAD18, NUSAP1, CHMP4A, HORMAD1, CHMP7, CDC23, BIRC5, CHMP1A, IK, PIBF1, RAD21, C1orf146, MAP10, SLF1, P3H4, ATM, CDCA5, CENPT, RB1, CHMP4B, ECT2, TNKS, SMARCAD1, CENPW, CHMP6, RNF212B, KIF4A, NAA10, RACGAP1, USP44, USP9X, XRCC3, CDK5RAP2, SYCP2, TOP1, TTN, POGZ, TEX14, BRCA1, PSRC1, CCNB1, RCC2, LOC100533997, VPS4A, IHO1, SMC2, SLF2, CUL3, NSMCE2, FANCD2, SYCE1L, KNTC1, NCAPH, MOS, MEIKIN, SKA3, SMC1B, C14orf39, CIAO2B, PTTG1, RIOK3, HNRNPU, NIPBL, NCAPH2, RCC1, CDT1, SLX4, GEM, NAA50, SMC5, SETDB2, TENT4A, CDC20, MAU2, NEK2, NEK6, SYCE3, PUM2, DCTN2, UBE2C, MLH3, KIF2B, NDC80, CCNE2, ANAPC11, NUP43, KNSTRN, CDCA8, NDC1, SPO11, HDAC8, KIFC1, TERB2, ATRX, TEX12, CSNK2A1, MEIOB, DLGAP5, HECW2, BEX4, TLK2, ANAPC1, BANF1, MLH1, KIF4B, KASH5, BAG6, EML4, SPICE1, MIS18A, TEX15, SKA2, CSNK2A2, EME1, PDS5B, OIP5, DMC1, SMC1A, SRPK1, CTCF, KIF25, PUM1, NUMA1, ESPL1, SYCP1, SEH1L, INCENP, MEIOC, MKI67, DSN1, SIRT7, TRIP13, RAD51C, SPAG5, TEX11, MCMBP, KIF18A, TPR, CHFR, NUDC, RGS14

Column: 41598_2024_54724_MOESM2_ESM.xlsx-sister_chromatid_segregation-geneSymbol
Genes (191): BUB1, INO80, CHMP2B, TPR, MAD1L1, AXIN2, CDC16, USP44, ZWINT, ANAPC1, INCENP, PTTG2, ESCO1, RAN, TACC3, KIFC1, CDC27, CUL3, TUBG2, SPAG5, PINX1, CENPF, FBXO5, CHAMP1, KIF4A, RB1, MOS, NUF2, TOP2B, KATNB1, WAPL, DSCC1, NAA50, BECN1, AURKB, IK, FBXW7, DDX11, ANKRD53, MAU2, BUB1B, PDS5B, SMC1B, CDT1, CHTF8, DYNC1LI1, POGZ, WRAP73, RAD21L1, ZW10, ANAPC11, ATRX, ANAPC15, TTN, SLF1, CTCF, CHMP1A, HORMAD2, CENPK, DCTN2, NUMA1, MAD2L1, SLF2, SMC3, NAA10, ANAPC7, HORMAD1, APC, BUB3, KIF18B, CDC23, KIF2C, ESCO2, HASPIN, NCAPH2, NCAPD3, CHMP1B, EML3, DLGAP5, KIF14, ATM, MAD2L2, SMC1A, RAD51C, NUP62, ESPL1, PDS5A, CHMP7, MCMBP, HNRNPU, AKAP8, VPS4A, TENT4A, TNKS, MRE11, PTTG1, CHMP4A, RACGAP1, CHMP2A, ZNF207, CHMP4C, AURKC, DIS3L2, SMC2, FEN1, NUSAP1, MEIKIN, NUDC, CDCA8, UBE2C, CDC20, SMC4, NCAPH, TUBG1, ANAPC5, TRIP13, HECW2, NEK2, MIS12, MAPK15, NCAPG, KPNB1, PSMG2, CENPC, PHB2, NEK6, CTNNB1, DUSP1, KIF23, MAD2L1BP, NDC80, HDAC8, SFPQ, SMC5, ANAPC4, AKAP8L, CHMP6, MAP10, CHFR, KIF25, RMI2, KLHL22, PHF13, VPS4B, CDC6, STAG3, TEX14, SPDL1, PCID2, KNTC1, LCMT1, SGO2, RAD21, GEN1, CENPE, EML4, REC8, RMDN1, RAB11A, CCNB1, XRCC3, CHMP4B, LATS1, CDC26, NCAPG2, SEH1L, STAG2, NCAPD2, CDCA5, CHMP5, KIF18A, NSL1, RIOK2, NSMCE2, PIBF1, PSRC1, BOD1, RRS1, MACROH2A1, PLK1, TOP2A, CDK5RAP2, NIPBL, KIF22, STAG1, TTK, DSN1, SGO1, PRC1, KIF4B, KNSTRN

Column: 41598_2024_54724_MOESM2_ESM.xlsx-mitotic_sister_chromatid_segreg-geneSymbol
Genes (162): VPS4A, CENPE, NCAPH, PTTG2, RRS1, RMDN1, CHAMP1, ANAPC11, MACROH2A1, KLHL22, KIF14, SMC5, NIPBL, NAA50, KNTC1, KNSTRN, BOD1, REC8, AURKC, NCAPD3, HASPIN, DSN1, SGO1, TUBG2, HNRNPU, NCAPH2, APC, NUDC, PDS5A, MAD2L2, NUMA1, ANKRD53, CHMP4B, TEX14, DCTN2, SMC2, CDK5RAP2, BUB1B, DUSP1, DIS3L2, CHMP7, NCAPD2, EML4, NDC80, ANAPC7, ZNF207, SLF2, ATRX, SLF1, NSMCE2, RACGAP1, ANAPC4, MAD2L1, MIS12, CDC6, CDC23, WRAP73, DSCC1, NEK6, CHMP5, CENPF, CHMP1A, INO80, KIF18A, CHTF8, SMC1A, TRIP13, GEN1, KIF18B, MAP10, NUSAP1, RB1, CDT1, CDC16, KIF4A, NCAPG2, ZWINT, ANAPC1, IK, POGZ, TPR, DYNC1LI1, TENT4A, CDC27, TTN, KIF25, NUP62, PRC1, TACC3, TUBG1, SPDL1, CCNB1, CHMP4C, CDCA8, SMC1B, CHMP6, SPAG5, TNKS, CENPK, KPNB1, CUL3, KATNB1, RAN, ZW10, LCMT1, RAD21, KIF22, NSL1, KIF4B, PHF13, PTTG1, VPS4B, BECN1, CHMP2B, SEH1L, ESPL1, AKAP8, DLGAP5, NCAPG, SGO2, HECW2, SMC4, KIF2C, FBXO5, XRCC3, PDS5B, KIF23, PCID2, KIFC1, CDCA5, RAD21L1, INCENP, TTK, CHMP4A, PINX1, ANAPC5, UBE2C, NEK2, USP44, BUB3, MAD2L1BP, ATM, RIOK2, MAD1L1, CDC20, CHMP1B, CHMP2A, PSMG2, NUF2, PLK1, EML3, PSRC1, CDC26, AKAP8L, AURKB, CENPC, RAB11A, MAU2, BUB1, NAA10, PIBF1, ANAPC15

Column: 41598_2024_54724_MOESM2_ESM.xlsx-nuclear_chromosome_segregation-geneSymbol
Genes (265): CDCA8, NUF2, HASPIN, MLH1, DIS3L2, FMN2, CHMP1B, CCNE2, ECT2, EME1, KNTC1, MRE11, AURKC, SPO11, KIF22, MAP10, CHMP6, CHMP4C, NUP62, CHMP7, ESCO2, CHMP4A, MAD2L1BP, NDC80, FBXW7, KNSTRN, CDC42, SMC1B, NCAPH2, MAD2L2, SLX4, CHMP1A, STAG2, PDS5B, RCC2, M1AP, RNF212B, PDS5A, CTNNB1, RAD21, GEN1, TUBG1, SYCE3, KIF2B, USP44, ABRAXAS2, TENT4A, RNF212, CENPQ, LATS1, SIRT2, FBXO5, PRC1, KIF23, ZNF207, NCAPD3, ZW10, SMC3, FEN1, SEH1L, CDC6, MLH3, SACK1D, HORMAD2, RB1, ANKRD31, CDK5RAP2, KIF4B, CHTF8, MOS, CDC23, NSL1, STAG1, TTK, NCAPD2, HFM1, NEK2, NIPBL, TUBG2, MAU2, ATM, BUB3, NSMCE2, SMC1A, WAPL, FANCM, NUSAP1, INCENP, AKAP8L, PCID2, ATRX, ZWINT, ERCC4, FANCD2, RIOK2, MAEL, XRCC3, SYCP2, TEX11, SLF2, RMI2, ESPL1, RAN, CHFR, TEX15, RAD21L1, SMC5, ZCWPW1, DMC1, CENPF, KIF25, KPNB1, NEK6, CHMP5, SFPQ, RACGAP1, SPICE1, MAJIN, ANAPC4, TRIP13, TPR, ABRAXAS1, SYCP1, TTN, VPS4B, CDC20, STAG3, CENPS, KNL1, CCNB1, AKAP8, MAPK15, ANAPC11, KATNB1, AXIN2, CENPK, AGO4, KIF2C, PTTG1, TOP2B, SGO1, PSMG2, HORMAD1, MEI4, NCAPG2, BRIP1, ESCO1, DUSP1, TERB1, HNRNPU, NAA50, SYCE1, BOD1, ANAPC5, P3H4, CHMP4B, CHMP2B, CENPX, PRDM9, DDX11, MACROH2A1, RMDN1, TACC3, MEIOC, SLF1, CDC16, PHB2, MEIKIN, C1orf146, CDT1, BAG6, SHOC1, DYNC1LI1, UBE2B, AURKB, TEX14, KLHDC8B, DSCC1, KLHL22, NCAPH, ACTR3, CTCF, SGO2, TRAPPC12, RAD51C, EML3, TOP2A, PINX1, PTTG2, PIBF1, IK, MEIOB, MSH4, REC8, ANAPC15, HDAC8, SYCE1L, DSN1, BECN1, PSRC1, KIF18A, WRAP73, NDC1, NAA10, CCNB1IP1, SIRT7, DYNC1H1, CUL3, CENPC, BUB1B, ACTR2, KIF4A, EME2, TTL, KIF14, C14orf39, ANAPC1, NUMA1, HECW2, RRS1, KIF18B, KIFC1, APC, CCNE1, POGZ, INO80, TERB2, NUDC, DCTN2, PHF13, MAD1L1, MUS81, LCMT1, MAD2L1, MIS12, VPS4A, TEX12, DLGAP5, ANKRD53, UBE2C, CDC27, ANAPC7, BUB1, SPDL1, RAB11A, IHO1, SPAG5, SMC4, PLK1, CENPE, CHMP2A, MCMBP, SMC2, EML4, GEM, NCAPG, CDCA5, CDC26, RMI1, SYCE2, CORT, SPATA22, CHAMP1, KASH5, TNKS

Column: 41598_2024_54724_MOESM2_ESM.xlsx-cellular_respiration-geneSymbol
Genes (184): NDUFB2, ATP5F1D, MDH2, SHMT2, BLOC1S1, UQCR11, NDUFS6, MT-ND3, COX7B, GPD1, IMMP2L, OGDH, ACO2, NDUFA7, SUCLG1, AIFM2, DLAT, MT-ND6, NDUFA12, NDUFA5, PRELID1, PNPT1, NDUFA13, UCN, NDUFS8, NDUFA3, UQCRFS1, SURF1, COX5B, COX6A1, UQCRB, SLC25A23, POLG2, HIF1A, AFG1L, NDUFS3, BNIP3, ME2, ETFB, FH, NDUFB8, NDUFA2, ME3, BID, NDUFAB1, SDHD, DGUOK, LYRM7, SDHAF2, CDK1, VCP, SLC25A12, CYC1, NDUFB1, GPD2, COX8A, NDUFA1, DLD, CBFA2T3, UQCRC2, TREX1, NDUFB6, PDHB, UQCRH, ACO1, SDHC, ACTN3, UQCRC1, IDH2, CYP1A2, COQ10B, UQCRQ, NDUFB3, CAT, MT-ND4L, IREB2, UQCR10, CHCHD2, PARK7, DLST, PANK2, SLC25A25, NDUFAF1, NR4A3, SIRT3, NOP53, COX6A2, SLC25A13, COX4I2, NNT, COQ9, ETFDH, COX15, IDH3A, NDUFS7, NDUFC2-KCTD14, PINK1, NOA1, NDUFB9, FAHD1, CISD1, IL4, PDHA1, MT-CO2, COX6C, OGDHL, TAFAZZIN, GHITM, SUCLA2, COA6, NDUFA10, PDHA2, NDUFA6, MYBBP1A, NDUFV3, SNCA, MDH1B, NDUFB5, NDUFB11, IDH1, CS, MT-CO3, COX7A2L, DNAJC15, COX7C, UQCC3, FXN, NFATC4, ETFA, ISCU, NDUFB10, MTFR2, NDUFS1, MDH1, COX4I1, SLC25A18, MT-ND2, NDUFC2, PRDM16, SDHB, NDUFV2, NOS2, MT-CYB, CCNB1, OXA1L, COXFA4, NDUFS5, NDUFB7, SDHAF4, IDH3B, NDUFS2, NDUFA8, SLC25A14, MT-CO1, COQ10A, MT-ND1, PPARGC1A, MTFR1L, SCO2, MT-ND4, IDE, NDUFA9, COX10, SLC25A22, SDHA, CYCS, MTFR1, NDUFS4, UQCRHL, PIK3CA, NDUFA11, OPN3, TRAP1, NDUFC1, NDUFB4, SUCLG2, MT-ND5, DHTKD1, COX5A, NDUFV1, ETFRF1, IDH3G, COX6B1, IFNG

Column: 41598_2024_54724_MOESM2_ESM.xlsx-cell_cycle_phase_transition-geneSymbol
Genes (604): ORC6, CEP41, MAP3K11, CDK7, RCC2, RPA4, ANLN, ORC2, PSMC5, ODF2, BRSK2, KHDRBS1, USP37, RAB11A, APPL1, CDKN2D, CDK16, SENP2, PLK4, MRNIP, PSMB7, PRKAR2B, OPTN, NEK10, BID, MCM5, TFAP4, PTPN6, MN1, NEDD1, NANOGP8, PSMD12, KCNH5, PSME1, CCNP, PSMB2, CPAP, CEP250, PLPP2, PLK2, MYO16, PSMB5, POLE4, PSMB9, CNOT10, CEP152, TOPBP1, BTRC, ATM, PHLDA1, CDKN2C, CTDSP2, INO80, RPA1, RPA3, SKP2, RCC1, ZWINT, E2F1, CCNA2, HAUS6, CCNB1, POLE, GFI1B, ACTR1A, SIRT7, RPS27L, PKIA, TICRR, CDK15, SMARCD3, CUL2, CDT1, PLK5, CEP135, NEK11, TUBB4B, DNM2, ACVR1B, CHMP7, MASTL, SDCCAG8, USP26, PSMC2, UBE2E1, PRMT2, STOX1, MEPCE, CDC14B, PPP6C, CDC73, PML, KDM8, CDC14A, GSPT1, CENPE, CHMP4B, OFD1, HMGA2, RDX, NASP, RPA2, PPP1R12B, SPAST, CCND2, ANXA1, HAUS5, PCNA, KLF11, HSP90AA1, ANAPC5, BCAT1, RAD51C, CYP1A1, CCNG2, GPNMB, FGF10, MRE11, POLE3, CNOT3, CEP43, SIN3A, WNT10B, TAF2, CDK2AP2, CARM1, APPL2, CDKN1A, CDC25B, CDC20, LSM10, PSME4, PKD2, ORC4, ARID3A, MTBP, AJUBA, ZFYVE19, CHMP4C, PABIR1, RB1, GPR15LG, ESPL1, TFDP1, DUSP1, EZH2, FBXO5, CTDSPL, PPP1CB, SFN, CDC16, PSMD6, PPP1R12A, TUBG1, PPP1R9B, CUL3, PSMD9, ACVR1, RPTOR, CCNH, ZNF324, UBE2L3, CLSPN, GPR132, DCTN1, CDC23, CDK1, CUL4A, ERCC2, LZTS1, TFDP2, PSMB11, CNOT8, BCL2, CCNJL, PSMD5, FBXL8, TMEM14B, FBXO31, MIIP, JADE1, HYAL1, PPAT, CEP290, PIM2, NAE1, BRCA1, MCM2, RPL26, PCBP4, BUB3, DYNLL1, MOS, UIMC1, TUBA4A, RBX1, CDK5, CNOT9, ARPP19, CCNO, DYRK3, UBE2D1, TOPAZ1, PHB2, CDC14C, CEP76, ZW10, DYNC1I2, CCNF, NSMCE2, HAUS4, RPS6KB1, UBE2E2, BABAM2, FAM107A, FBXL17, CRNN, AKAP8, RAD17, IQGAP3, DCTN2, HAUS3, GADD45A, SACK1D, CDK2, BRCC3, CCNY, CDK4, PSMA5, CHMP2A, DDB1, PKMYT1, NES, TERT, ABRAXAS1, CCNI2, PSMA1, SPDYA, CDKN2A, ATF5, BRSK1, OVOL1, MAD1L1, E2F4, PSMD10, PIAS1, MDM2, ZPR1, CDK3, DYNC1LI1, TFDP3, MCM10, NPM2, BORA, MACROH2A1, KMT2E, ANKRD17, FBXO7, TAOK1, MAD2L1, BTG2, POLA1, CDK14, GEN1, CCNE2, TIMELESS, CHFR, MAX, GTSE1, STXBP4, USH1C, HAUS2, TCIM, SYF2, PIDD1, FBXL22, FBXW11, FBXL7, MTA3, SIX3, RINT1, LSM11, EIF4EBP1, CDKN2B, INHBA, PHOX2B, PSMF1, CDK5RAP2, E2F6, NPM1, DYNC1H1, PSMB4, DBF4B, RBL1, NEUROG1, ANAPC10, CDK6, KLHL18, CNOT12, ANAPC4, NINL, CCNE1, KNTC1, PINX1, CEP131, TUBB, TP53, PTEN, MCM8, CCNA1, CSNK1D, TAOK3, MAD2L2, PSMB8, CDKN1B, PSMA8, TRIAP1, CTC1, PRKACA, RFWD3, FBXL12, TPD52L1, CCL2, UPF1, ANAPC1, SFI1, CEP192, ALMS1, PPP3CA, AVEN, CENPF, FOXM1, FBXL15, PKD1, ZNF385A, XPC, GML, SKP1, CKS2, ABCB1, AURKA, PSMD7, PSMA4, GLI1, USP44, CCND3, VPS4A, CEP57, CALM3, TAF1, PLRG1, ENSA, NDC80, FHL1, CRADD, DLGAP5, ANAPC15, CCNG1, LATS1, MCM7, FOXN3, PSMD2, CDC25C, BRD7, APP, PSMD11, CSNK1E, MYC, CKS1B, PCM1, DONSON, SPDL1, PSMA6, CUL1, CCNB2, ZNF655, MAPK15, HAUS8, PLCB1, TACC3, PSMC3, TAOK2, AKAP9, APC, NDE1, CETN2, BABAM1, PCNT, UBE2C, PLK3, PSMB6, DACT1, TMOD3, PCID2, MAD2L1BP, PHF8, PAFAH1B1, FOXO4, TPRA1, HUS1B, NBN, ANAPC11, PSMB10, RRM2, CACUL1, TAF10, CEP78, ADAM17, KANK2, MCM3, CDC26, ANAPC2, PSMA2, ID2, MDM4, NEK2, MNAT1, WEE1, CKAP5, MCM4, FZR1, ERCC3, SOX4, PSMD8, PSMG2, TIPIN, ORC3, TUBA1A, HMMR, EGFR, LATS2, CUL4B, KLHL22, PRKDC, KLF4, BACH1, RIOK2, EP300, EIF4G1, TYMS, IK, YWHAE, TUBB4A, CAMK2A, TRIM39, CDC34, RAD21, RAD51B, TPX2, CDCA5, PPP2R2D, PSME2, CDC7, EPS8, PPM1D, ATP2B4, SSNA1, CNOT6, CDC45, ORC1, GFI1, PSMA3, SUSD2, YWHAG, PSMD3, CLASP1, CASP2, BRD4, HSPA2, CTDP1, PSMD13, E2F8, AIF1, NEK6, XRCC3, PSME3, PBX1, CNTRL, CNOT1, GMNN, CEP72, CUL5, CNOT11, HECW2, DHFR, DCTN3, RFPL1, FBXW7, ANAPC7, CDK5RAP3, NABP2, CCNJ, PAXIP1, CCNI, HAUS7, CCND1, CCP110, ATAD5, AKAP8L, PRIM2, MAPRE1, PSMB1, TRIM71, DTL, PSMA7, CLASP2, PPP2R2A, AURKB, MUC1, HUS1, SMC5, DDX3X, KIF14, CNOT4, POLA2, FBXL6, CCDC57, ADAMTS1, PSMC4, BLM, RBL2, USP47, CEP164, CCNB3, PTPRC, GJC2, NACC2, NPAT, MECP2, BUB1B, ZNF830, PSMD4, E2F7, KCNA5, DBF4, CDK17, NOP53, MELK, AKT1, EIF4E, E2F3, MCM6, ZNF16, PPP2R1A, CRLF3, USP29, RGCC, CNOT6L, ZFP36L2, DLG1, LCMT1, PSMD14, CEP63, CHEK2, NABP1, APEX1, RPS6, CDK10, BAX, UBE2S, PRIM1, TM4SF5, ZFP36L1, BUB1, PSMC1, PLAGL1, UBD, TTK, RPL24, ORC5, HINFP, TEX14, FBXL3, CHEK1, CNOT2, CDKN3, POLE2, CDC25A, CNOT7, CDC6, CALM1, ESRRB, TRIP13, SIRT2, PSMC6, PSMB3, CDC27, INTS3, CEP70, PLK1, CDK18, TPR, ANAPC16, ZNF207, DCUN1D3, SLFN11, VPS4B, PSMD1, PRMT1, HAUS1, PPME1, PAGR1, PAF1, DDRGK1

Column: 41598_2024_54724_MOESM2_ESM.xlsx-DNA_replication-geneSymbol
Genes (280): PCNA, POLQ, POLE3, PRIM2, MCIDAS, ATR, THOC1, TOP3A, HCRT, RAC1, PNKP, S100A11, RFC2, CCNE1, CHEK1, IGHMBP2, ING5, RRM2, CDC6, SIRT7, RFC5, CCNE2, MCMDC2, WIZ, CDC7, POLE2, EXD2, DNA2, PRIM1, MCM8, SENP2, DONSON, AICDA, RNASEH2A, EME1, DDX11, ORC2, EREG, MCM2, DACH1, BAZ1A, WAPL, POLL, ATAD5, TOP1MT, MCM10, ALYREF, UCN, OBI1, NFIA, TERF1, PPP2R1A, LRWD1, UPF1, ZBTB38, CCDC88A, TOPBP1, WDR18, SIN3A, ID3, TONSL, GLI1, INO80, PIF1, MGME1, CENPS, SMARCAL1, MCM9, RPA3, DHX9, SDE2, MCM5, POLD1, BRCA2, ING4, RMI1, RFC3, STRA8, POLI, ANKRD17, ATRIP, MMS22L, TRAIP, KAT5, TSPYL2, FEN1, DUT, TOP1, RPA4, MSH3, RFWD3, RBBP6, POLE, ATRX, PURA, METTL4, RECQL5, WRNIP1, DTD1, SSRP1, POLD3, CDK2AP1, CTC1, CDK1, MRE11, HELB, SAMHD1, RBBP7, POLG2, OOEP, POLH, KCTD13, PDS5A, POLN, CENPX, USP37, RAD51, CHAF1B, REV3L, FBH1, SLFN11, EME2, TREX1, ORC5, GMNC, SUPT16H, DBF4B, SET, CDK9, CDC34, NBN, PRIMPOL, TWNK, EHMT2, MCM6, RFC1, CLSPN, DTL, NAP1L1, RAD9B, KHDC3L, SMC3, RFC4, ORC3, POLA1, TERF2, NPM2, DNAJC2, FAF1, RAD17, CDC45, FANCM, GTPBP4, RAD1, TTF1, ORC4, ATG7, SETMAR, GRWD1, MAP2K4, TP53, ORC1, NOC3L, RBMS1, ESCO1, E2F8, ORC6, PPP2CA, BLM, WRN, RBBP8, ESCO2, POLB, POLD2, ZPR1, RTF2, GDF2, RPAIN, ETAA1, POLD4, LIG4, MAS1, SSBP1, CDAN1, CACYBP, NASP, ACVRL1, CCNA2, FAM111B, HMGA1, RRM2B, TICRR, RECQL4, NUGGC, MCM7, BRIP1, RRM1, BRPF3, BCAR3, RECQL, CORT, EGFR, CHAF1A, ATF1, FAM111A, LIG3, ZNF830, ENPP7, MCMBP, BARD1, BCL6, RPA2, NFIB, POLK, PCLAF, TIPIN, GMNN, GINS4, PTMS, RHNO1, POLG, FYRD1, MCM4, DBF4, CHEK2, MCM3, JUN, GINS2, NUCKS1, STOML2, EXO1, GLI2, CHTF18, ZRANB3, DNAJA3, NFIX, POLA2, STN1, RBBP4, NFIC, LIG1, REV1, REPIN1, GINS1, CHTF8, RPA1, ZMPSTE24, RAD9A, CINP, ZNF365, EGF, WDHD1, GEN1, E4F1, ZGRF1, KIN, GINS3, DDX21, CDC42, DSCC1, HUS1, DDX23, BRCA1, RAD50, FBXO5, ATM, SRPK2, TNFAIP1, BOD1L1, RTEL1, TIMELESS, CDT1, RMI2, CDK2, HRAS, E2F7, KAT7, SLX4, NT5M, POLE4

Column: 41598_2024_54724_MOESM2_ESM.xlsx-mitotic_cell_cycle_phase_transi-geneSymbol
Genes (561): CEP135, RB1, CEP131, RRM2, PSMD5, HAUS7, CCNA1, PSMC4, TUBG1, CDC14A, TP53, ZNF830, CDKN2B, INTS3, PLCB1, PRKAR2B, INHBA, CCNE1, CCL2, HUS1B, TM4SF5, PSMD4, USH1C, DCUN1D3, KMT2E, BORA, ANKRD17, PSMA5, MCM5, SKP2, TEX14, ZFYVE19, PSMB9, CEP72, CSNK1E, TUBA1A, POLA2, HYAL1, GJC2, NES, MIIP, CNOT3, HAUS5, HAUS8, TPR, PPME1, ORC1, CDK15, GPNMB, NDE1, CCNI2, PLK2, SPDYA, PSMB11, CDK5RAP3, CDC6, TACC3, MRE11, RPA3, CEP63, CEP76, CALM3, NPAT, ZNF385A, PIM2, CNOT12, TRIM71, GPR132, BLM, LATS2, CAMK2A, MCM10, NDC80, PSMD1, PSME3, LSM11, VPS4B, OFD1, PSMD9, SIN3A, SMARCD3, IK, LZTS1, CHEK2, SFI1, CNOT6, NACC2, TPRA1, CYP1A1, APEX1, PPP2R2D, HECW2, CDC27, CDK16, CDK17, JADE1, CNOT1, DYNC1I2, CHEK1, PSMA7, SENP2, MNAT1, TAOK3, FHL1, PRIM2, PPP1R9B, E2F7, CDC73, PSMB4, PAFAH1B1, RBL2, KLHL18, CASP2, CNOT11, RCC2, MCM2, GEN1, FOXO4, CDK7, PSMC3, HSP90AA1, MDM4, CDK4, PRKDC, CUL1, RINT1, PSMC5, PBX1, ABCB1, DYNC1LI1, CNOT6L, TAOK1, CTDSPL, FBXO31, BTG2, FGF10, PIAS1, USP29, ZWINT, DTL, STOX1, CLASP1, RBX1, CARM1, KHDRBS1, CCNB3, ATM, CDT1, CENPF, PPAT, FZR1, CDK2, MCM3, DUSP1, PKD1, CNOT10, DDB1, SPAST, PSMD3, CNOT4, BAX, ZNF207, KLF11, ADAMTS1, PHLDA1, HAUS4, ESPL1, PSMA2, CCND1, PPP3CA, CUL5, KCNH5, POLA1, PSMD2, AVEN, SOX4, FBXO5, CEP152, ALMS1, NSMCE2, KLF4, ACTR1A, CUL3, ZW10, TTK, ANAPC11, EZH2, PSMD12, POLE4, CDK14, KANK2, ORC2, PPP2R1A, CHMP4C, TRIM39, CDK5RAP2, TAOK2, PABIR1, DBF4, CLSPN, LCMT1, TERT, CCNG2, CDKN2A, NABP2, BCL2, ORC5, RCC1, HAUS2, PSMC2, EP300, ACVR1, HUS1, PTPN6, RPA4, DLGAP5, PSMA4, TFDP3, PINX1, AIF1, MRNIP, PLK4, CHMP2A, ENSA, APPL1, CPAP, PSMD8, FBXL12, PTEN, FOXN3, CDC25A, APP, ARPP19, SKP1, TFDP2, CCP110, USP44, PLK3, BRD7, CCND3, PCNT, ADAM17, CEP250, CLASP2, CDC20, RPS6, VPS4A, CHMP4B, UBE2C, PSMB7, ARID3A, CDC7, UBE2E2, HSPA2, CTDP1, PSMA3, RFPL1, PML, DCTN1, PRKACA, BTRC, TPX2, PSMF1, OPTN, ZFP36L2, SFN, CDC16, INO80, CEP57, CNTRL, EIF4E, BCAT1, DCTN2, WEE1, GTSE1, LATS1, GADD45A, ORC4, FBXL3, PSMC1, ANAPC10, RAD51C, CTC1, PSMA8, E2F6, FOXM1, PSME1, CDCA5, MTBP, CALM1, E2F3, CDC14B, POLE2, EIF4G1, CEP78, MCM7, EIF4EBP1, CEP164, MAD1L1, MYO16, PCM1, CCNJ, TPD52L1, RPL26, SIRT2, NBN, PSMB8, GSPT1, CDC45, TYMS, CUL4B, PSME2, KDM8, FBXL22, NASP, AKAP9, CCNB1, CNOT9, MAD2L2, DONSON, RPA2, MTA3, AURKA, HAUS1, CCNE2, ANAPC5, ZFP36L1, PCBP4, ZNF655, PSMB3, NAE1, TOPBP1, CDK10, DCTN3, PLK5, PKD2, HMMR, DLG1, PSMB6, PSMD13, MEPCE, CDK18, AKT1, TRIAP1, CENPE, HINFP, ID2, TMOD3, MAPRE1, CDKN2C, CDKN2D, AJUBA, KCNA5, MDM2, PSME4, BRCA1, UBE2S, ZPR1, CTDSP2, HAUS3, XRCC3, RAB11A, CETN2, IQGAP3, BID, DHFR, SYF2, ANAPC2, CDK2AP2, PSMB2, PSMB5, E2F1, CCNJL, ANAPC7, RPTOR, NABP1, PLAGL1, ERCC3, UBE2D1, CCNI, TAF2, PKIA, RAD21, FBXL8, CDC14C, PCNA, PHF8, CEP41, CCND2, PLRG1, ANXA1, TRIP13, UBE2E1, PIDD1, CKS2, HAUS6, BRSK1, GMNN, E2F4, EGFR, ODF2, GFI1B, TUBB, NEK2, CCNG1, TUBB4B, RAD51B, RPS6KB1, TICRR, MUC1, NEDD1, CDK6, PPP6C, CRLF3, TAF10, CDC25B, PRMT1, RPA1, DNM2, PCID2, CCNB2, NEK11, APPL2, BRD4, CDK5, BRSK2, BACH1, ERCC2, FBXL6, HMGA2, CCNY, SIRT7, UBD, CDKN3, CDK1, BUB3, RBL1, TUBA4A, KLHL22, DDX3X, ANLN, RDX, PPP1CB, FBXL15, FBXL17, DYNC1H1, TUBB4A, CRADD, MCM8, GML, CEP70, NEUROG1, TMEM14B, CEP192, TFDP1, CDKN1A, CKS1B, E2F8, AURKB, FAM107A, MCM4, FBXO7, PSMB10, PPP1R12A, PLK1, RGCC, FBXW11, CUL4A, CSNK1D, ACVR1B, NEK6, CCDC57, CEP290, CCNP, CCNO, MECP2, CDKN1B, XPC, CUL2, PSMD6, CNOT7, PKMYT1, SSNA1, ANAPC4, PSMC6, SDCCAG8, CDC23, GFI1, PPP2R2A, PSMA1, MELK, FBXL7, ESRRB, SMC5, LSM10, PHOX2B, CCNF, YWHAG, NINL, SLFN11, NPM2, MYC, CHMP7, CCNA2, PRIM1, DYNLL1, CDC34, MASTL, PPP1R12B, CDK3, RPL24, PSMD10, RAD17, CEP43, PPM1D, RFWD3, TFAP4, PSMD11, RIOK2, YWHAE, SPDL1, ZNF324, CNOT2, BUB1, PSMD14, PSMB1, APC, DBF4B, WNT10B, PSMD7, ORC6, CDC25C, BUB1B, MAD2L1, CCNH, RPS27L, ANAPC1, POLE, PSMG2, CNOT8, EPS8, MAD2L1BP, DACT1, ORC3, CDC26, MAX, USP37, KNTC1, PRMT2, ANAPC16, CKAP5, NOP53, ANAPC15, KIF14, CACUL1, MCM6, USP47, PSMA6, POLE3, USP26, PHB2

Column: 41598_2024_54724_MOESM2_ESM.xlsx-mitochondrial_gene_expression-geneSymbol
Genes (165): MRPS10, MRPL9, MRPS17, MRPL40, MRPS25, MTRF1, MTRF1L, CHCHD1, MRPL48, NGRN, TFB2M, MRPL36, PPARGC1B, MRPS23, MRPL52, PNPT1, TRMT61B, TFAM, TRIT1, PTCD3, NOA1, MRPL35, RMND1, MTG2, COA3, GFM2, TEFM, TUFM, MRPS5, GFM1, MRPL23, NSUN3, OXA1L, MRPL44, MRPS31, AURKAIP1, NDUFA7, SHMT2, MTERF1, FOXO3, MRPL30, MRPS35, MRPL17, MRPL20, MRPL12, TRMT5, HSD17B10, FASTKD2, GARS1, FASTKD5, QRSL1, MRPL47, MRPL46, LARS2, CDK5RAP1, MRPS7, MTERF4, MRPL18, MRPL55, LRPPRC, ERAL1, MPV17L2, MRPS18A, MRPS14, MRPS9, MRPL1, MRPS15, MRPS6, RCC1L, FASTKD4, DAP3, MRPL33, MRPL41, AARS2, MTERF2, MRPL21, MRPL14, EARS2, MRPL34, MRPL19, RARS2, TSFM, MRPL13, MRPL58, GADD45GIP1, MRPL54, MRPS33, UQCC1, CHCHD10, MRPS21, KGD4, MRPL43, MTO1, IARS2, MRPL42, MRPS34, FASTKD3, PUS1, MRPS2, MALSU1, MRPL24, PRORP, C1QBP, TRNT1, RPUSD4, TWNK, GATB, TRMT10A, TRMT10C, GATC, MRPS12, MRPL45, SLC25A33, MRPL22, MRPS22, MRPL15, MRRF, MRPL2, TRMT10B, MTIF2, MRPL53, TACO1, MRPL49, TRUB2, MRPL16, MTIF3, MRPL4, METTL4, MRPL37, MRPL51, DARS2, MRPS27, MRPS30, MRPL28, MRPL27, MRPL10, MRPL39, SUPV3L1, SARS2, MRPS16, TARS2, TFB1M, YARS2, PRKAA1, MRPL57, RPUSD3, MTRES1, MRPS18B, MRPS26, MRPL3, MRPL38, MRPS24, WARS2, MRPS18C, POLRMT, MRPL50, MRPL32, MRPS28, MRPL11, MRPS11, MTG1, UQCC2, HARS1, ALKBH1, ELAC2
